Paper: PMC3580494
Gene lists read by software from the paper's tables and supplementary files (Rummagene). Names were converted to human gene symbols, whatever the organism studied; row order is not kept.

Column: gb-2012-13-11-r102-S1.XLSX-Sheet1-ENSEMBL_protein_ID_build_67
Caption: within the conserved syntenic region [28] of the mouse genome had no overlap (by **1**)  Additional file 1Rodent-specific unitary pseudogenes  Click here for file
Genes (46): BCAS4 BEX5 C22orf31 CPO DBF4B DCAF16 DEFB114 DUSP11 EXD3 GUCA1C HMGN4 ICAM3 IFI6 IFNL1 KRT3 KRT37 KRTAP25-1 LCN15 LCNL1 MAGEA11 MAGEF1 OR10A7 OR4D9 PNLIPRP3 RBM23 RBP5 RNF175 SETD9 SH2D3A TAS2R5 TCN1 THAP9 TIGD6 TP53I3 TRABD2A UQCRFS1 VENTX ZBED5 ZNF157 ZNF283 ZNF502 ZNF572 ZNF581 ZNF75A ZSCAN16 ZSCAN23

Column: gb-2012-13-11-r102-S1.XLSX-Sheet1-description
Caption: within the conserved syntenic region [28] of the mouse genome had no overlap (by **1**)  Additional file 1Rodent-specific unitary pseudogenes  Click here for file
Genes (47): BCAS4 BEX5 C22orf31 CCL18 CPO DBF4B DCAF16 DEFB114 DUSP11 EXD3 GUCA1C HMGN4 ICAM3 IFI6 IFNL1 KRT3 KRT37 KRTAP25-1 LCN15 LCNL1 MAGEA11 MAGEF1 OR10A7 OR4D9 PNLIPRP3 RBM23 RBP5 RNF175 SETD9 SH2D3A TAS2R5 TCN1 THAP9 TIGD6 TP53I3 TRABD2A UQCRFS1 VENTX ZBED5 ZNF157 ZNF283 ZNF502 ZNF572 ZNF581 ZNF75A ZSCAN16 ZSCAN23

Column: gb-2012-13-11-r102-S7.XLSX-Supplementary_Table_S4-Unnamed_0
Caption: median expression of transcribed unitary transcripts (median FPKM = 0.56; Additional files 6 and **7**)  Additional file 7Expression level and tissue specificity of transcribed unitary pseudogenes  Click here for file
Genes (17): BCAS4 DBF4B DCAF16 EXD3 HMGN4 ICAM3 IFI6 LCNL1 MAGEF1 RNF175 SH2D3A THAP9 TIGD6 ZBED5 ZNF502 ZNF581 ZNF75A

Column: gb-2012-13-11-r102-S10.XLSX-Sheet1-Unnamed_8
Caption: Additional file 10Selected protein-coding candidates for validation of miR-185 binding in mouse and humans  Click here for file
Genes (5): BCL2 IL17RD PNPLA3 SHISA7 TAPBP
